Paper: PMC9906849
Source: Rummagene, which extracts columns of genes from supplementary tables. Genes are given as human symbols even where the study used another organism, and not in the table's order.

Column: 13293_2023_487_MOESM2_ESM.xlsx-Protein_quantitation-Gene_primary; 13293_2023_487_MOESM3_ESM.xlsx-Protein_quantitation-Gene_primary
Caption: revealed that the OT proteostatic imbalance was more severe in AD than in PD. 3**2**  Additional file 2: Table S2. Differential OT proteins detected in AD
Genes (1822): A1BG, A2M, AAK1, AAMDC, AARS1, AARS2, AASDHPPT, AASS, ABAT, ABCA8, ABHD10, ABHD14B, ABLIM1, ABR, ACAA1, ACAA2, ACACA, ACAD8, ACAD9, ACADM, ACADS, ACADSB, ACADVL, ACAN, ACAT1, ACAT2, ACLY, ACO1, ACO2, ACOT13, ACOT7, ACP1, ACSF2, ACSL1, ACSL6, ACSS1, ACTA2, ACTG1, ACTN1, ACTN2, ACTN4, ACTR1A, ACTR1B, ACTR2, ACTR3, ACY1, ACYP2, ADAM10, ADAM22, ADAR, ADD2, ADD3, ADGRL1, ADGRL3, ADH5, ADK, ADPRS, ADSS2, AFG3L2, AGL, AGRN, AGT, AHCY, AHCYL1, AHNAK, AHNAK2, AHSA1, AIDA, AIFM1, AIMP2, AK1, AK2, AK3, AK4, AK5, AKAP12, AKR1A1, AKR1B1, AKR1C1, AKR1C3, AKR7A2, AKR7A3, ALAD, ALB, ALCAM, ALDH16A1, ALDH1A1, ALDH1B1, ALDH1L1, ALDH2, ALDH4A1, ALDH5A1, ALDH6A1, ALDH7A1, ALDH9A1, ALDOA, ALDOC, AMBP, AMER2, AMPD2, AMPD3, AMPH, ANK1, ANK2, ANK3, ANKFY1, ANKMY2, ANKRD29, ANLN, ANXA1, ANXA11, ANXA2, ANXA3, ANXA4, ANXA5, ANXA6, ANXA7, AP1G1, AP2A1, AP2A2, AP2B1, AP2M1, AP2S1, AP3B2, AP3D1, AP3S1, APCS, APEH, APEX1, APMAP, APOA1, APOB, APOC2, APOD, APOE, APOH, APOL2, APP, APPL1, APPL2, APRT, AQP1, AQP4, ARCN1, ARF3, ARHGAP1, ARHGAP44, ARHGDIA, ARHGDIB, ARHGEF2, ARHGEF6, ARL15, ARL2, ARL3, ARL6IP5, ARPC1A, ARPC2, ARPC3, ARPC4, ARRB1, ARVCF, ASAH1, ASMTL, ASPA, ASPH, ASRGL1, ASS1, ASTN2, ATAD3A, ATAT1, ATG3, ATG4B, ATG7, ATIC, ATL1, ATP1A1, ATP1A2, ATP1A3, ATP1B1, ATP1B2, ATP1B3, ATP2A2, ATP5F1A, ATP5F1B, ATP5F1C, ATP5F1D, ATP5ME, ATP5MF, ATP5MG, ATP5MK, ATP5PB, ATP5PD, ATP5PO, ATP6V0A1, ATP6V0D1, ATP6V1A, ATP6V1B2, ATP6V1C1, ATP6V1D, ATP6V1E1, ATP6V1F, ATP6V1G1, ATP6V1H, ATP8A1, ATXN10, AUH, BAG3, BAG6, BAIAP2, BANF1, BASP1, BBOX1, BCAM, BCAN, BCAS1, BCAT1, BCAT2, BCKDHA, BCL2L13, BCR, BDH1, BDH2, BGN, BID, BIN1, BKGD, BLVRA, BLVRB, BPNT1, BRK1, BSCL2, BSG, BSN, BTN3A3, BZW1, C12orf57, C1QBP, C1QC, C1R, C1orf198, C3, C4BPA, C9, CA1, CA2, CA3, CAB39L, CACNA2D1, CACNA2D2, CACYBP, CAD, CADM1, CADM2, CADM3, CADM4, CADPS, CALB2, CALR, CAMK2A, CAMK2B, CAMK2D, CAMK2G, CAMKV, CAND1, CANX, CAP1, CAP2, CAPG, CAPN1, CAPN2, CAPN5, CAPNS1, CAPS, CAPZA1, CAPZA2, CAPZB, CARNS1, CARS1, CASK, CASKIN1, CAT, CAVIN1, CAVIN2, CBR1, CBR3, CBX3, CCAR2, CCDC22, CCDC6, CCNY, CCT2, CCT3, CCT4, CCT5, CCT6A, CCT7, CCT8, CD109, CD14, CD163, CD44, CD59, CD74, CD81, CD9, CDC42BPB, CDC42EP4, CDH13, CDH2, CDK5, CDK5RAP3, CEND1, CES1, CFB, CFL2, CGNL1, CHCHD6, CHL1, CHMP3, CHMP4B, CIRBP, CISD1, CKAP5, CKB, CLASP2, CLIC1, CLIC4, CLIP1, CLTA, CLTB, CLTC, CLU, CMBL, CMPK1, CNBP, CNDP2, CNN1, CNN3, CNP, CNRIP1, CNTN1, CNTN2, CNTNAP1, CNTNAP2, COASY, COL12A1, COL14A1, COL18A1, COL1A1, COL1A2, COL4A1, COL4A2, COL6A1, COL6A2, COMT, COPA, COPB1, COPB2, COPS2, COPS4, COPS6, COPS7A, COPS8, COQ9, CORO1A, CORO1B, CORO1C, CORO2B, CORO7, COTL1, COX4I1, COX5A, COX5B, COX6B1, COX6C, COX7A2, COXFA4, CP, CPE, CPNE1, CPNE2, CPNE3, CPNE6, CPPED1, CPS1, CPSF7, CPT2, CRABP1, CRABP2, CRAT, CRIP2, CRKL, CROCC, CRYAB, CRYL1, CRYM, CRYZ, CS, CSDE1, CSE1L, CSNK2A1, CSRP1, CSRP2, CST3, CSTB, CTBP1, CTNNA1, CTNNA2, CTNNB1, CTNND1, CTNND2, CTSB, CTSD, CTSH, CTSZ, CTTN, CUL2, CUL3, CYB5R3, CYCS, CYFIP1, CYFIP2, CYRIA, CYRIB, CZIB, DAAM2, DAG1, DAGLA, DARS1, DBI, DBN1, DBNL, DCAKD, DCD, DCLK1, DCLK2, DCN, DCTN2, DCTN3, DCTN4, DCTN6, DCXR, DDAH1, DDAH2, DDB1, DDOST, DDRGK1, DDT, DDX1, DDX17, DDX39B, DDX3X, DDX6, DECR1, DES, DGLUCY, DHRS4, DHX9, DIAPH1, DIP2C, DIRAS1, DKK3, DLAT, DLD, DLG1, DLG4, DLST, DMD, DMTN, DMWD, DMXL2, DNAJA1, DNAJA2, DNAJB2, DNAJC6, DNAJC7, DNM1, DNM1L, DNM3, DOCK4, DPP10, DPP3, DPP6, DPP7, DPYSL2, DPYSL3, DPYSL4, DPYSL5, DSP, DST, DSTN, DUSP3, DUT, DYNC1H1, DYNC1I1, DYNC1LI1, DYNC1LI2, DYNLRB1, ECH1, ECHDC1, ECHS1, ECI1, ECPAS, EEF1A1, EEF1A2, EEF1B2, EEF1D, EEF1G, EEF2, EFHD2, EFTUD2, EHBP1, EHD1, EHD2, EHD3, EIF2AK2, EIF3A, EIF3B, EIF3C, EIF3E, EIF3F, EIF3I, EIF3L, EIF4A1, EIF4A2, EIF4A3, EIF4E, EIF4G1, EIF4G2, EIF5, EIF5A, EIF6, EIPR1, ELMO2, ELOC, EMC1, EML2, ENAH, ENDOD1, ENO1, ENO2, ENOPH1, ENPP6, ENTPD2, EPB41L3, EPDR1, EPHX1, EPHX2, EPM2A, EPM2AIP1, EPN1, EPRS1, EPS15, EPS15L1, ERAP1, ERBIN, ERC2, ERLIN2, ERMN, ERO1A, ERP29, ESD, ESYT1, ESYT2, ETF1, ETFA, ETFB, ETHE1, EXOC2, EXOC3, EXOC4, EXOC7, EZR, F13A1, F3, FABP5, FABP7, FAF1, FAH, FAHD1, FAM171A1, FARP1, FARSA, FARSB, FASN, FBLN1, FBXO2, FCSK, FDPS, FERMT2, FGA, FGB, FGF1, FGG, FH, FHL1, FIS1, FKBP15, FKBP1A, FKBP2, FKBP4, FKBP8, FLII, FLNA, FLNB, FLNC, FLOT1, FLOT2, FMNL2, FMOD, FN1, FN3K, FN3KRP, FNTA, FSCN1, FUBP1, FXYD6, G6PD, GAA, GABARAPL2, GALE, GALK1, GAN, GAP43, GAPDH, GAPVD1, GARS1, GART, GATD3, GATM, GC, GCDH, GCLC, GCN1, GCSH, GDA, GDAP1, GDI1, GDI2, GET3, GFAP, GFM1, GFUS, GGPS1, GGT5, GH1, GJA1, GLIPR2, GLO1, GLOD4, GLRX3, GLS, GLTP, GLUD1, GLUL, GMPPA, GMPPB, GMPR, GMPR2, GMPS, GNA11, GNA13, GNAI1, GNAI2, GNAI3, GNAO1, GNAQ, GNAS, GNAZ, GNB1, GNB2, GNB4, GNG12, GNG2, GNL1, GNPDA1, GOT1, GOT2, GPD1, GPD2, GPHN, GPI, GPM6A, GPRIN1, GPS1, GPSM1, GPT, GPX1, GPX4, GRB2, GRHPR, GRIA2, GRIPAP1, GRSF1, GSDME, GSN, GSPT1, GSR, GSS, GSTK1, GSTM2, GSTM3, GSTM5, GSTO1, GSTP1, GSTT1, GSTT2B, GTPBP1, GUCY1A1, GUCY1B1, GUK1, GYG1, GYS1, H1-2, H2AX, H2BC13, H2BC21, HACD3, HACL2, HADH, HADHA, HADHB, HAGH, HAPLN1, HAPLN2, HARS1, HBB, HBD, HDAC6, HDHD2, HDHD3, HDLBP, HEBP1, HEPACAM, HGS, HIBADH, HIBCH, HINT1, HINT2, HIP1, HIP1R, HK1, HMGCL, HMOX2, HNMT, HNRNPA0, HNRNPA1, HNRNPA2B1, HNRNPA3, HNRNPC, HNRNPD, HNRNPH2, HNRNPH3, HNRNPK, HNRNPL, HNRNPM, HNRNPR, HNRNPU, HNRNPUL2, HOOK3, HP, HP1BP3, HPCAL4, HPRT1, HPX, HSD17B10, HSD17B12, HSD17B4, HSD17B8, HSDL1, HSDL2, HSP90AA1, HSP90AB1, HSP90B1, HSPA12A, HSPA1B, HSPA2, HSPA4, HSPA4L, HSPA5, HSPA8, HSPA9, HSPB1, HSPB8, HSPD1, HSPE1, HSPG2, HSPH1, HTRA2, HUWE1, HYI, HYOU1, IARS1, IARS2, ICAM1, ICAM5, IDH1, IDH2, IDH3A, IDH3B, IDH3G, IFIT3, IGSF1, IGSF21, IGSF8, ILF2, ILF3, ILK, IMPA1, IMPDH2, INA, INF2, INPP1, IPO5, IPO7, IPO9, IQGAP1, IQSEC1, IRGQ, ISCA2, ISOC1, ISOC2, IST1, ISYNA1, ITGA2, ITGA3, ITGA5, ITGA6, ITGAM, ITGAV, ITGB1, ITGB4, ITIH1, ITIH2, ITIH4, ITIH5, ITPA, ITPK1, ITPRID2, ITSN1, IVD, JAM3, JUP, KANK2, KARS1, KBTBD11, KCTD12, KCTD21, KHSRP, KIAA0513, KIF1A, KIF21A, KIF2A, KIF3A, KIF5B, KIF5C, KIFAP3, KIFBP, KLC1, KPNA3, KPNB1, KPRP, KRT1, KRT10, KRT14, KRT16, KRT17, KRT2, KRT5, KRT6A, KRT9, KTN1, KYAT1, KYAT3, L1CAM, L3HYPDH, LAMA1, LAMA2, LAMA4, LAMA5, LAMB2, LAMC1, LAMTOR2, LANCL1, LANCL2, LAP3, LARS1, LARS2, LASP1, LCMT1, LCP1, LDHA, LDHB, LETM1, LGALS1, LGALS3, LGALS3BP, LHPP, LIMCH1, LIN7A, LIPE, LLGL1, LMNA, LMNB1, LMNB2, LONP1, LPP, LRP1, LRPPRC, LRRC40, LRRC47, LRRC4B, LRRC57, LRSAM1, LSAMP, LSM6, LTA4H, LUM, LY6H, LYPLA1, LZIC, MACROD1, MACROH2A1, MAG, MAN2C1, MAOA, MAOB, MAP1A, MAP1B, MAP2, MAP2K2, MAP2K4, MAP3K5, MAP4, MAP6, MAP6D1, MAPK1, MAPK3, MAPK8IP3, MAPRE1, MAPRE2, MAPRE3, MAPT, MARCKS, MARCKSL1, MARS1, MAT2A, MAT2B, MATN2, MATR3, MBLAC2, MBP, MCAM, MCCC1, MCCC2, MDH1, MDH2, ME1, ME2, ME3, MFGE8, MICOS13, MIF, MLC1, MLF2, MMAB, MMS19, MMUT, MOG, MON2, MPC2, MPDZ, MPI, MPP2, MPST, MPZ, MRC2, MRI1, MSN, MT-CO2, MTAP, MTCH2, MTHFD1, MTMR10, MTSS2, MVD, MVP, MX1, MYEF2, MYH10, MYH11, MYH14, MYH9, MYL6, MYLK, MYO18A, MYO1C, MYO1D, MYO1E, MYO5A, MYO6, MYOF, NACA, NADK2, NAE1, NAGK, NAMPT, NANS, NAP1L1, NAP1L4, NAPA, NAPB, NAPG, NAPRT, NARS1, NAXD, NAXE, NBAS, NCAM1, NCAM2, NCAN, NCDN, NCEH1, NCKAP1, NCKIPSD, NCOA7, NCS1, NCSTN, NDRG1, NDRG2, NDRG3, NDRG4, NDUFA10, NDUFA11, NDUFA13, NDUFA2, NDUFA5, NDUFA6, NDUFA7, NDUFA8, NDUFA9, NDUFB10, NDUFB11, NDUFB4, NDUFB8, NDUFC2, NDUFS1, NDUFS2, NDUFS3, NDUFS5, NDUFS6, NDUFS7, NDUFS8, NDUFV1, NDUFV2, NEBL, NECAB2, NECTIN2, NEFH, NEFL, NEFM, NEO1, NES, NF1, NFASC, NFS1, NHERF1, NHERF2, NHLRC2, NID1, NID2, NIF3L1, NIPSNAP1, NIPSNAP2, NIPSNAP3A, NIT1, NIT2, NLN, NLRX1, NME2, NNT, NOMO2, NONO, NOS1, NOVA2, NPC2, NPEPPS, NPM1, NPTN, NPTXR, NQO1, NQO2, NRBP1, NRBP2, NRCAM, NRXN1, NSF, NT5C2, NT5E, NTM, NTPCR, NTRK2, NUCLEOLIN, NUDC, NUDT16, NUDT5, NUMA1, NUP210, NUTF2, OAT, OCIAD1, OGA, OGDH, OGDHL, OGN, OGT, OLA1, OLFML1, OMG, OPA1, OPALIN, OPLAH, ORM1, OSBPL11, OSBPL1A, OSTF1, OTUB1, OXCT1, OXR1, P4HB, PA2G4, PABPC1, PACS1, PACSIN1, PACSIN3, PADI2, PAFAH1B1, PAFAH1B2, PAFAH1B3, PAICS, PAK1, PAK2, PALLD, PALM, PALS2, PANK4, PARK7, PARP1, PARVA, PBDC1, PBXIP1, PC, PCBD1, PCBP1, PCBP2, PCCA, PCCB, PCDH1, PCK2, PCMT1, PCSK1N, PCYOX1, PCYT2, PDCD6, PDCD6IP, PDE12, PDE2A, PDHA1, PDHB, PDHX, PDIA3, PDIA4, PDIA6, PDLIM3, PDLIM5, PDP1, PDPR, PDXK, PDXP, PEA15, PEBP1, PEF1, PEPD, PEX5, PFAS, PFDN2, PFDN5, PFKFB2, PFKL, PFKM, PFKP, PFN1, PGAM1, PGAM2, PGD, PGK1, PGLS, PGM1, PGM2, PGM2L1, PGM3, PGM5, PGP, PGRMC1, PGRMC2, PHB1, PHB2, PHF24, PHGDH, PHKA1, PHKB, PHPT1, PHYHD1, PHYHIPL, PI16, PI4KA, PICALM, PIK3R1, PIN1, PIP4K2A, PIP4K2B, PIP4K2C, PIP5K1C, PIR, PITHD1, PITPNM1, PKM, PKN1, PLAA, PLCB1, PLCD3, PLCG1, PLCL1, PLCXD3, PLEKHA7, PLEKHB1, PLIN3, PLP1, PLPBP, PLS3, PLXNA1, PLXNA4, PLXNB1, PLXNB2, PMP2, PMVK, PNP, PNPO, PNPT1, PON2, POR, PPA1, PPA2, PPAT, PPFIA3, PPIA, PPIB, PPID, PPIF, PPIL1, PPM1B, PPM1F, PPME1, PPP1CB, PPP1R12A, PPP1R1B, PPP1R21, PPP1R7, PPP2R1A, PPP2R2A, PPP3CA, PPP3CB, PPP6C, PPT1, PRAF2, PRCP, PRDX1, PRDX2, PRDX3, PRDX5, PRDX6, PRELP, PREP, PREPL, PREX1, PRKACB, PRKAR1A, PRKAR2A, PRKAR2B, PRKCA, PRKCB, PRKCE, PRKCG, PRKCSH, PRKDC, PRKG1, PRMT5, PRODH, PRPSAP1, PRPSAP2, PRRT2, PRXL2A, PSAP, PSAT1, PSD2, PSIP1, PSMA1, PSMA2, PSMA3, PSMA4, PSMA5, PSMA6, PSMA7, PSMB1, PSMB2, PSMB3, PSMB4, PSMB5, PSMB6, PSMB7, PSMB9, PSMC2, PSMC3, PSMC4, PSMC5, PSMC6, PSMD1, PSMD11, PSMD12, PSMD13, PSMD14, PSMD2, PSMD3, PSMD4, PSMD5, PSMD6, PSMD8, PSME1, PSME2, PSPC1, PTBP1, PTER, PTGDS, PTGES2, PTGES3, PTGR1, PTGR2, PTK2B, PTMA, PTPA, PTPN11, PTPN23, PTPRD, PTPRF, PTPRS, PTPRZ1, PUDP, PUF60, PURA, PURB, PYGB, PYGM, QDPR, QKI, QNG1, QPRT, RAB10, RAB11B, RAB14, RAB18, RAB1B, RAB21, RAB23, RAB27B, RAB28, RAB2A, RAB35, RAB3A, RAB3GAP2, RAB4A, RAB5A, RAB5B, RAB5C, RAB6A, RAB6B, RAB7A, RAB8A, RAB8B, RABEP1, RABGAP1, RABL6, RAC1, RACK1, RAD23B, RALA, RAN, RANBP1, RANBP6, RANGAP1, RAP1GDS1, RARS1, RBKS, RBM12B, RBP1, RDH11, RDX, RELA, RGN, RGS10, RGS7, RHOA, RHOB, RHOC, RIDA, RMDN1, RMDN3, RNH1, RNPEP, RO60, ROCK1, ROCK2, RPA1, RPA3, RPH3A, RPL12, RPL14, RPL22, RPL30, RPL4, RPL7, RPLP0, RPN1, RPN2, RPS12, RPS16, RPS2, RPS21, RPS27A, RPS27L, RPS3, RPS6, RPS6KA2, RPS7, RPS8, RPSA, RRAS, RRBP1, RSU1, RTCB, RTN1, RTN4, RTRAF, RUFY1, RUFY3, RUVBL1, RUVBL2, S100A1, S100A11, S100A16, S100B, SAA1, SAFB, SAMHD1, SARM1, SARS1, SARS2, SBF1, SCAMP1, SCCPDH, SCFD1, SCGN, SCIN, SCP2, SCRIB, SCRN1, SDHA, SDHB, SDR39U1, SDSL, SEC13, SEC14L2, SEC16A, SEC22B, SEC23A, SEC23B, SEC24C, SEC31A, SELENBP1, SEPTIN10, SEPTIN11, SEPTIN2, SEPTIN3, SEPTIN4, SEPTIN5, SEPTIN7, SEPTIN8, SEPTIN9, SERPINA1, SERPINA3, SERPINB1, SERPINB6, SERPINB9, SERPINC1, SERPINF1, SERPING1, SERPINH1, SF3B3, SFPQ, SFXN1, SFXN3, SGIP1, SGTA, SH3BGRL, SH3BGRL2, SH3GL1, SH3GL2, SH3GL3, SH3GLB1, SH3GLB2, SHMT1, SHPK, SHTN1, SIRPA, SIRT2, SKIC2, SKIC3, SKIC8, SKP1, SLC12A5, SLC17A7, SLC1A2, SLC1A3, SLC25A1, SLC25A11, SLC25A12, SLC25A13, SLC25A22, SLC25A24, SLC25A3, SLC25A5, SLC2A3, SLC32A1, SLC3A2, SLC44A1, SLC44A2, SLC4A1, SLC4A4, SMAD3, SMC3, SMCHD1, SMS, SNAP91, SNCA, SNCB, SNCG, SND1, SNRNP200, SNRPD1, SNTA1, SNTB1, SNU13, SNX1, SNX12, SNX18, SNX2, SNX27, SNX3, SNX4, SNX9, SOD1, SOD2, SOD3, SORBS1, SORBS2, SORD, SORL1, SORT1, SPART, SPATA20, SPECC1, SPR, SPTB, SPTBN1, SPTBN2, SPTBN4, SQSTM1, SRCIN1, SRGAP2, SRI, SRM, SRP14, SRP72, SRPK2, SRR, SRSF1, SRSF2, SRSF7, SRXN1, SSB, SSBP1, ST13, STAM, STAT1, STAT3, STAT5A, STIP1, STMN1, STOM, STOML2, STON2, STRAP, STRN, STRN3, STX1A, STX1B, STX7, STXBP1, STXBP3, SUB1, SUCLA2, SUCLG1, SUCLG2, SUGT1, SUMF2, SV2A, SV2B, SVIP, SYN1, SYNCRIP, SYNE1, SYNGAP1, SYNJ1, SYNPO, SYNPO2, SYP, SYT1, TACC1, TAGLN, TAGLN2, TAGLN3, TALDO1, TAOK1, TARDBP, TARS1, TBC1D15, TBC1D17, TBC1D24, TBC1D9B, TBCA, TBCB, TBCD, TBCE, TCP1, TECR, TF, TFRC, TGM2, THBS1, THOP1, THY1, TIGAR, TIMM13, TIMM50, TIMM9, TINAGL1, TIPRL, TJP1, TKFC, TKT, TLN1, TLN2, TMED10, TMEM245, TMOD1, TMOD2, TMPO, TMT1A, TNPO1, TNR, TNS1, TNXB, TOM1, TOM1L2, TOMM22, TOMM40, TOMM70, TOP2B, TPI1, TPM1, TPM2, TPM4, TPP1, TPP2, TPPP, TPPP3, TPT1, TRAP1, TRAPPC2L, TRAPPC9, TRIM2, TRIM28, TRIM3, TRIM36, TRIM47, TRIO, TRMT112, TSLIG3B, TSNAX, TST, TTC7B, TTLL12, TTR, TTYH1, TUBA4A, TUBA8, TUBB, TUBB3, TUBB4A, TUBB6, TUBG1, TUFM, TWF1, TXNDC17, TXNDC5, TXNL1, TXNRD1, TYMP, UBA1, UBA2, UBA3, UBA5, UBA6, UBAP2L, UBE2K, UBE2M, UBE2N, UBE2O, UBE2V2, UBE3A, UBE3C, UBE4A, UBQLN2, UBXN4, UBXN6, UCHL1, UCHL3, UCHL5, UFL1, UGGT1, UGP2, UPF1, UQCRB, UQCRC1, UQCRC2, UQCRFS1, UQCRH, UROS, USO1, USP11, USP14, USP47, USP5, USP7, USP9X, UTRN, VAC14, VAPB, VARS1, VAT1, VAT1L, VBP1, VCAN, VCL, VCP, VDAC1, VDAC2, VIM, VPS11, VPS13C, VPS18, VPS26A, VPS26C, VPS29, VPS35, VPS41, VPS45, VPS4A, VPS51, VSNL1, VTA1, VTN, VWA5A, VWF, WARS1, WASF1, WASHC2C, WASHC4, WASHC5, WDR1, WDR44, WDR47, WDR48, WDR7, WDR77, WDR91, WFS1, XPNPEP1, XPO1, XPO7, XPOT, XRCC5, XRCC6, YARS1, YES1, YKT6, YWHAB, YWHAE, YWHAG, YWHAH, YWHAQ, YWHAZ, ZYX

Column: 13293_2023_487_MOESM2_ESM.xlsx-AD_Men_vs_C_Men-Gene_primary
Caption: revealed that the OT proteostatic imbalance was more severe in AD than in PD. 3**2**  Additional file 2: Table S2. Differential OT proteins detected in AD
Genes (149): ACTN4, ADD2, ADGRL1, AGRN, AKR1C1, ALDH16A1, ANXA4, ATP1B3, ATP6V1E1, BASP1, BCAN, BCR, BGN, CAMK2A, CAMK2B, CAMK2G, CAP2, CASK, CDK5, CEND1, CES1, CHL1, CISD1, CNN3, COL12A1, COL14A1, COL18A1, COL1A2, COL4A1, COL4A2, COL6A1, COL6A2, COX7A2, CPNE1, CYCS, DCN, DMTN, DNM3, DPYSL4, EHD2, EPHX1, EXOC3, FLNA, FLNB, FMOD, GABARAPL2, GAP43, GFAP, GLS, GNG12, GOT1, GPSM1, GRIA2, GSTT1, GSTT2B, HAPLN2, HDLBP, HK1, HPCAL4, HPRT1, HSPA12A, HSPB1, HSPB8, HSPG2, IDH2, INA, IPO7, IQGAP1, ISYNA1, ITGB1, ITIH5, ITPA, KIAA0513, KRT1, KRT10, KRT2, KRT9, LAMA5, LAMB2, LAMC1, LCP1, LGALS3, LMNA, MYL6, NACA, NDUFC2, NEFH, NEFL, NEFM, NID1, NID2, OGN, OLFML1, OMG, OTUB1, PACSIN1, PALLD, PCMT1, PDE2A, PDLIM3, PDLIM5, PDXP, PGM2L1, PGP, PKM, PPP1R12A, PPP3CA, PRELP, PSMB4, PSPC1, RHOC, ROCK1, RPL7, RPS8, S100A11, SCIN, SEPTIN4, SERPINB1, SERPINH1, SGIP1, SIRT2, SKIC8, SLC17A7, SLC1A3, SNCG, SOD3, SPART, SPECC1, STAT5A, STIP1, SYNJ1, SYNPO2, TAGLN, TAGLN3, TGM2, TINAGL1, TLN1, TUBA4A, TUBB, UCHL1, UCHL5, VARS1, VCAN, VIM, VSNL1, YKT6, YWHAB, YWHAG, ZYX

Column: 13293_2023_487_MOESM2_ESM.xlsx-AD_Women_vs_C_Women-Gene_primary
Caption: revealed that the OT proteostatic imbalance was more severe in AD than in PD. 3**2**  Additional file 2: Table S2. Differential OT proteins detected in AD
Genes (327): ABHD14B, ABLIM1, ACADVL, ACAT2, ACSF2, ACY1, ACYP2, ADD3, ADH5, AK1, AK3, AKR1A1, AKR1B1, AKR1C3, AKR7A2, ALAD, ALDH1L1, ALDH9A1, AMPH, ANK1, ANKRD29, ANXA1, ANXA2, ANXA5, AP2A1, AP2M1, AP2S1, AP3B2, APEH, ARF3, ARPC1A, ASRGL1, ATL1, ATP1A1, ATP1A3, ATP1B1, ATP5F1C, ATP5ME, ATP5MF, ATP5PO, ATP6V0D1, ATP6V1D, ATP6V1H, BAG3, BAIAP2, BASP1, BBOX1, BCL2L13, BDH2, BPNT1, BSN, CADM3, CAMK2A, CAMK2B, CAMK2G, CAP1, CAP2, CAPN1, CAPN2, CAPNS1, CAPS, CAPZB, CARS1, CASKIN1, CBR1, CD109, CD44, CD9, CDC42EP4, CDH13, CISD1, CKAP5, CLIC1, CLTB, CNBP, CNDP2, CNN3, CNTN1, CNTNAP1, COTL1, COX4I1, COX7A2, COXFA4, CPE, CRYL1, CSNK2A1, CSRP1, CTSD, CYCS, CYFIP2, CYRIB, DCD, DDAH1, DDAH2, DIRAS1, DLG4, DNAJC6, DNM1, DOCK4, DPP6, DPYSL3, DPYSL4, EFTUD2, EHD3, EIF4G1, EIF6, ENO1, EPN1, ERBIN, ESD, EZR, FABP5, FABP7, FAH, FBXO2, FGF1, FKBP15, FLNB, FXYD6, G6PD, GALE, GAP43, GAPDH, GDAP1, GFAP, GLS, GMPR, GMPR2, GNA11, GNAO1, GNAZ, GNG2, GPHN, GPM6A, GSN, GSTM2, GSTM3, GSTP1, GYG1, H2BC13, HDHD2, HIBCH, HK1, HMOX2, HNMT, HNRNPH2, HPCAL4, HSD17B8, HSDL1, HSPA12A, HSPA2, HSPB1, ICAM1, ICAM5, IDH1, IGSF8, ISCA2, ISYNA1, ITGAM, ITPA, ITPK1, KIF3A, KIF5C, LANCL2, LAP3, LCMT1, LDHB, LGALS1, LGALS3, LHPP, LRRC57, LTA4H, MAOB, MAP2, MAP4, MIF, MMS19, MPC2, MPST, MSN, MT-CO2, MTAP, MTSS2, NAMPT, NCAM2, NCAN, NCDN, NCEH1, NCKIPSD, NDRG2, NDUFA10, NDUFA11, NDUFA2, NDUFA9, NDUFB10, NDUFB11, NDUFB4, NDUFB8, NDUFS1, NDUFS2, NDUFS3, NDUFS7, NDUFV1, NDUFV2, NEBL, NHERF1, NME2, NRBP2, NSF, NTM, OMG, PACSIN1, PACSIN3, PAK1, PARK7, PDE2A, PDHA1, PDLIM3, PFKP, PFN1, PGLS, PGM2L1, PGM3, PHYHIPL, PIN1, PIP4K2B, PIP4K2C, PKM, PLCB1, PLCD3, PLIN3, PLXNA1, PNPO, PPP1R1B, PPP3CB, PPT1, PRDX1, PRDX6, PREX1, PRKAR2B, PRKCB, PRRT2, PSAT1, PSMC6, PSMD14, PSMD3, PSME1, PTGES2, PTGR2, PYGB, PYGM, RAB14, RAB1B, RAB2A, RAB3A, RALA, RBP1, RHOA, RHOB, RIDA, RPLP0, RTN4, RUFY3, S100A16, S100B, SAFB, SCRN1, SDHB, SEC14L2, SEC16A, SEPTIN10, SEPTIN2, SEPTIN5, SEPTIN8, SEPTIN9, SERPINB1, SERPINB6, SFXN3, SGIP1, SH3GL2, SH3GL3, SHTN1, SLC1A2, SLC25A11, SLC25A12, SLC25A22, SLC25A5, SLC2A3, SNAP91, SNCB, SNTB1, SNX12, SNX18, SOD1, SOD2, SORD, SPART, SPR, STX1A, STX1B, SUCLA2, SYN1, SYNGAP1, SYP, SYT1, TAGLN2, TAGLN3, THY1, TIPRL, TKT, TPPP3, TST, TUBA4A, TUBA8, TXNDC17, TXNL1, TXNRD1, UBXN6, UQCRC2, USP11, VCL, VIM, VPS11, VPS18, VSNL1, WASHC5, YWHAG

Column: 13293_2023_487_MOESM4_ESM.xlsx-COMMON_DEPs_AD_WOMEN_MEN-Gene
Caption: file 2: Table S2 and Additional file 3: Table S3. According to AlzData (http://www.alzdata.org/) [3**4**]  Additional file 4: Table S4. Interlocking of OT AD proteomics data sets and ALZData repository
Genes (35): BASP1, CAMK2A, CAMK2B, CAMK2G, CAP2, CISD1, CNN3, COX7A2, CYCS, DPYSL4, FLNB, GAP43, GFAP, GLS, HK1, HPCAL4, HSPA12A, HSPB1, ISYNA1, ITPA, LGALS3, OMG, PACSIN1, PDE2A, PDLIM3, PGM2L1, PKM, SERPINB1, SGIP1, SPART, TAGLN3, TUBA4A, VIM, VSNL1, YWHAG

Column: 13293_2023_487_MOESM4_ESM.xlsx-EXCLUSIVE_AD_WOMEN-Gene
Genes (291): ABHD14B, ABLIM1, ACADVL, ACAT2, ACSF2, ACY1, ACYP2, ADD3, ADH5, AK1, AK3, AKR1A1, AKR1B1, AKR1C3, AKR7A2, ALAD, ALDH1L1, ALDH9A1, AMPH, ANK1, ANKRD29, ANXA1, ANXA2, ANXA5, AP2A1, AP2M1, AP2S1, AP3B2, APEH, ARF3, ARPC1A, ASRGL1, ATL1, ATP1A1, ATP1A3, ATP1B1, ATP5F1C, ATP5ME, ATP5MF, ATP5PO, ATP6V0D1, ATP6V1D, ATP6V1H, BAG3, BAIAP2, BBOX1, BCL2L13, BDH2, BPNT1, BSN, CADM3, CAP1, CAPN1, CAPN2, CAPNS1, CAPS, CAPZB, CASKIN1, CBR1, CD109, CD44, CD9, CDC42EP4, CDH13, CKAP5, CLIC1, CLTB, CNBP, CNDP2, CNTN1, CNTNAP1, COTL1, COX4I1, COXFA4, CPE, CRYL1, CSNK2A1, CSRP1, CTSD, CYFIP2, CYRIB, DCD, DDAH1, DDAH2, DIRAS1, DLG4, DNAJC6, DNM1, DOCK4, DPP6, DPYSL3, EFTUD2, EHD3, EIF4G1, EIF6, ENO1, EPN1, ERBIN, ESD, EZR, FABP5, FABP7, FAH, FBXO2, FGF1, FKBP15, FXYD6, G6PD, GALE, GAPDH, GDAP1, GMPR, GMPR2, GNA11, GNAO1, GNAZ, GNG2, GPHN, GPM6A, GSN, GSTM2, GSTM3, GSTP1, GYG1, H2BC13, HDHD2, HIBCH, HMOX2, HNMT, HNRNPH2, HSD17B8, HSDL1, HSPA2, ICAM1, ICAM5, IDH1, IGSF8, ISCA2, ITGAM, ITPK1, KIF3A, KIF5C, LANCL2, LAP3, LCMT1, LDHB, LGALS1, LHPP, LRRC57, LTA4H, MAOB, MAP2, MAP4, MIF, MMS19, MPC2, MPST, MSN, MT-CO2, MTAP, MTSS2, NAMPT, NCAM2, NCAN, NCDN, NCEH1, NCKIPSD, NDRG2, NDUFA10, NDUFA11, NDUFA2, NDUFA9, NDUFB10, NDUFB11, NDUFB4, NDUFB8, NDUFS1, NDUFS2, NDUFS3, NDUFS7, NDUFV1, NDUFV2, NEBL, NHERF1, NME2, NRBP2, NSF, NTM, PACSIN3, PAK1, PARK7, PDHA1, PFKP, PFN1, PGLS, PGM3, PHYHIPL, PIN1, PIP4K2B, PIP4K2C, PLCB1, PLCD3, PLIN3, PLXNA1, PNPO, PPP1R1B, PPP3CB, PPT1, PRDX1, PRDX6, PREX1, PRKAR2B, PRKCB, PRRT2, PSAT1, PSMC6, PSMD14, PSMD3, PSME1, PTGES2, PTGR2, PYGB, PYGM, RAB14, RAB1B, RAB2A, RAB3A, RALA, RBP1, RHOA, RHOB, RIDA, RPLP0, RTN4, RUFY3, S100A16, S100B, SAFB, SCRN1, SDHB, SEC14L2, SEC16A, SEPTIN10, SEPTIN2, SEPTIN5, SEPTIN8, SEPTIN9, SERPINB6, SFXN3, SH3GL2, SH3GL3, SHTN1, SLC1A2, SLC25A11, SLC25A12, SLC25A22, SLC25A5, SLC2A3, SNAP91, SNCB, SNTB1, SNX12, SNX18, SOD1, SOD2, SORD, SPR, STX1A, STX1B, SUCLA2, SYN1, SYNGAP1, SYP, SYT1, TAGLN2, THY1, TIPRL, TKT, TPPP3, TST, TUBA8, TXNDC17, TXNL1, TXNRD1, UBXN6, UQCRC2, USP11, VCL, VPS11, VPS18, WASHC5

Column: 13293_2023_487_MOESM4_ESM.xlsx-EXCLUSIVE_AD_MEN-Gene; 13293_2023_487_MOESM4_ESM.xlsx-GRAPH-Gene
Genes (114): ACTN4, ADD2, ADGRL1, AGRN, AKR1C1, ALDH16A1, ANXA4, ATP1B3, ATP6V1E1, BCAN, BCR, BGN, CASK, CDK5, CEND1, CES1, CHL1, COL12A1, COL14A1, COL18A1, COL1A2, COL4A1, COL4A2, COL6A1, COL6A2, CPNE1, DCN, DMTN, DNM3, EHD2, EPHX1, EXOC3, FLNA, FMOD, GABARAPL2, GNG12, GOT1, GPSM1, GRIA2, GSTT1, GSTT2B, HAPLN2, HDLBP, HPRT1, HSPB8, HSPG2, IDH2, INA, IPO7, IQGAP1, ITGB1, ITIH5, KIAA0513, KRT1, KRT10, KRT2, KRT9, LAMA5, LAMB2, LAMC1, LCP1, LMNA, MYL6, NACA, NDUFC2, NEFH, NEFL, NEFM, NID1, NID2, OGN, OLFML1, OTUB1, PALLD, PCMT1, PDLIM5, PDXP, PGP, PPP1R12A, PPP3CA, PRELP, PSMB4, PSPC1, RHOC, ROCK1, RPL7, RPS8, S100A11, SCIN, SEPTIN4, SERPINH1, SIRT2, SKIC8, SLC17A7, SLC1A3, SNCG, SOD3, SPECC1, STAT5A, STIP1, SYNJ1, SYNPO2, TAGLN, TGM2, TINAGL1, TLN1, TUBB, UCHL1, UCHL5, VARS1, VCAN, YKT6, YWHAB, ZYX

Column: 13293_2023_487_MOESM5_ESM.xlsx-Annotation_Top20-original_id
Caption: analysis unveiled multiple common biological derangements between both sexes across both pathologies (Additional file **5**)  Additional file 5: Table S5. Functional analysis of OT DEPs in AD using Reactome database through Metascape tool
Genes (441): ABHD14B, ABLIM1, ACADVL, ACAT2, ACSF2, ACTN4, ACY1, ACYP2, ADD2, ADD3, ADGRL1, ADH5, AGRN, AK1, AK3, AKR1A1, AKR1B1, AKR1C1, AKR1C3, AKR7A2, ALAD, ALDH16A1, ALDH1L1, ALDH9A1, AMPH, ANK1, ANKRD29, ANXA1, ANXA2, ANXA4, ANXA5, AP2A1, AP2M1, AP2S1, AP3B2, APEH, ARF3, ARPC1A, ASRGL1, ATL1, ATP1A1, ATP1A3, ATP1B1, ATP1B3, ATP5F1C, ATP5ME, ATP5MF, ATP5PO, ATP6V0D1, ATP6V1D, ATP6V1E1, ATP6V1H, BAG3, BAIAP2, BASP1, BBOX1, BCAN, BCL2L13, BCR, BDH2, BGN, BPNT1, BSN, CADM3, CAMK2A, CAMK2B, CAMK2G, CAP1, CAP2, CAPN1, CAPN2, CAPNS1, CAPS, CAPZB, CARS1, CASK, CASKIN1, CBR1, CD109, CD44, CD9, CDC42EP4, CDH13, CDK5, CEND1, CES1, CHL1, CISD1, CKAP5, CLIC1, CLTB, CNBP, CNDP2, CNN3, CNTN1, CNTNAP1, COL12A1, COL14A1, COL18A1, COL1A2, COL4A1, COL4A2, COL6A1, COL6A2, COTL1, COX4I1, COX7A2, COXFA4, CPE, CPNE1, CRYL1, CSNK2A1, CSRP1, CTSD, CYCS, CYFIP2, CYRIB, DCD, DCN, DDAH1, DDAH2, DIRAS1, DLG4, DMTN, DNAJC6, DNM1, DNM3, DOCK4, DPP6, DPYSL3, DPYSL4, EFTUD2, EHD2, EHD3, EIF4G1, EIF6, ENO1, EPHX1, EPN1, ERBIN, ESD, EXOC3, EZR, FABP5, FABP7, FAH, FBXO2, FGF1, FKBP15, FLNA, FLNB, FMOD, FXYD6, G6PD, GABARAPL2, GALE, GAP43, GAPDH, GDAP1, GFAP, GLS, GMPR, GMPR2, GNA11, GNAO1, GNAZ, GNG12, GNG2, GOT1, GPHN, GPM6A, GPSM1, GRIA2, GSN, GSTM2, GSTM3, GSTP1, GSTT1, GSTT2B, GYG1, H2BC13, HAPLN2, HDHD2, HDLBP, HIBCH, HK1, HMOX2, HNMT, HNRNPH2, HPCAL4, HPRT1, HSD17B8, HSDL1, HSPA12A, HSPA2, HSPB1, HSPB8, HSPG2, ICAM1, ICAM5, IDH1, IDH2, IGSF8, INA, IPO7, IQGAP1, ISCA2, ISYNA1, ITGAM, ITGB1, ITIH5, ITPA, ITPK1, KIAA0513, KIF3A, KIF5C, KRT1, KRT10, KRT2, KRT9, LAMA5, LAMB2, LAMC1, LANCL2, LAP3, LCMT1, LCP1, LDHB, LGALS1, LGALS3, LHPP, LMNA, LRRC57, LTA4H, MAOB, MAP2, MAP4, MIF, MMS19, MPC2, MPST, MSN, MT-CO2, MTAP, MTSS2, MYL6, NACA, NAMPT, NCAM2, NCAN, NCDN, NCEH1, NCKIPSD, NDRG2, NDUFA10, NDUFA11, NDUFA2, NDUFA9, NDUFB10, NDUFB11, NDUFB4, NDUFB8, NDUFC2, NDUFS1, NDUFS2, NDUFS3, NDUFS7, NDUFV1, NDUFV2, NEBL, NEFH, NEFL, NEFM, NHERF1, NID1, NID2, NME2, NRBP2, NSF, NTM, OGN, OLFML1, OMG, OTUB1, PACSIN1, PACSIN3, PAK1, PALLD, PARK7, PCMT1, PDE2A, PDHA1, PDLIM3, PDLIM5, PDXP, PFKP, PFN1, PGLS, PGM2L1, PGM3, PGP, PHYHIPL, PIN1, PIP4K2B, PIP4K2C, PKM, PLCB1, PLCD3, PLIN3, PLXNA1, PNPO, PPP1R12A, PPP1R1B, PPP3CA, PPP3CB, PPT1, PRDX1, PRDX6, PRELP, PREX1, PRKAR2B, PRKCB, PRRT2, PSAT1, PSMB4, PSMC6, PSMD14, PSMD3, PSME1, PSPC1, PTGES2, PTGR2, PYGB, PYGM, RAB14, RAB1B, RAB2A, RAB3A, RALA, RBP1, RHOA, RHOB, RHOC, RIDA, ROCK1, RPL7, RPLP0, RPS8, RTN4, RUFY3, S100A11, S100A16, S100B, SAFB, SCIN, SCRN1, SDHB, SEC14L2, SEC16A, SEPTIN10, SEPTIN2, SEPTIN4, SEPTIN5, SEPTIN8, SEPTIN9, SERPINB1, SERPINB6, SERPINH1, SFXN3, SGIP1, SH3GL2, SH3GL3, SHTN1, SIRT2, SKIC8, SLC17A7, SLC1A2, SLC1A3, SLC25A11, SLC25A12, SLC25A22, SLC25A5, SLC2A3, SNAP91, SNCB, SNCG, SNTB1, SNX12, SNX18, SOD1, SOD2, SOD3, SORD, SPART, SPECC1, SPR, STAT5A, STIP1, STX1A, STX1B, SUCLA2, SYN1, SYNGAP1, SYNJ1, SYNPO2, SYP, SYT1, TAGLN, TAGLN2, TAGLN3, TGM2, THY1, TINAGL1, TIPRL, TKT, TLN1, TPPP3, TST, TUBA4A, TUBA8, TUBB, TXNDC17, TXNL1, TXNRD1, UBXN6, UCHL1, UCHL5, UQCRC2, USP11, VARS1, VCAN, VCL, VIM, VPS11, VPS18, VSNL1, WASHC5, YKT6, YWHAB, YWHAG, ZYX

Column: 13293_2023_487_MOESM3_ESM.xlsx-PD_Men_vs_C_Men-Gene_primary
Caption: revealed that the OT proteostatic imbalance was more severe in AD than in PD. **3**  Additional file 3: Table S3. Differential OT proteins detected in PD
Genes (94): AGRN, AKAP12, ANK1, ANLN, APOD, ATL1, ATP1B2, ATP1B3, ATP5PO, BANF1, BCAS1, BID, C12orf57, CADPS, CALB2, CAMK2G, CD14, CD74, CNP, CRYAB, CTBP1, DBI, ELMO2, ENPP6, FIS1, GABARAPL2, GH1, GLTP, GLUL, GPD1, GPHN, GPM6A, GSTM3, HAPLN2, HSPA12A, INA, IQGAP1, ITSN1, KIF5C, KPRP, KRT1, KRT10, KRT2, KRT9, LIPE, MAG, MBP, MOG, MRI1, MVP, NCEH1, NDUFB4, NEFH, NEFL, NEFM, NPTXR, NRBP1, P4HB, PABPC1, PACSIN3, PALLD, PFKL, PLEKHB1, PLIN3, PMP2, PPIF, PPP1R12A, RAC1, RPL12, RPL22, RPL7, S100A16, S100B, SAA1, SEPTIN4, SH3BGRL2, SIRT2, SLC1A3, SNCG, SNX4, SNX9, SPECC1, ST13, STON2, SYNPO2, TBCE, TPT1, TTR, TUBA8, TUBB6, UBE2K, UCHL5, WASHC4, YARS1

Column: 13293_2023_487_MOESM3_ESM.xlsx-PD_Women_vs_C_Women-Gene_primary
Caption: revealed that the OT proteostatic imbalance was more severe in AD than in PD. **3**  Additional file 3: Table S3. Differential OT proteins detected in PD
Genes (196): ACADVL, ACY1, AK1, AK5, AKAP12, AKR7A2, ALDH1L1, ALDH9A1, AMPH, ANLN, ANXA5, AP2A1, AP2M1, AP3B2, APEX1, ARL6IP5, ASRGL1, ATL1, ATP1A1, ATP1A3, ATP1B1, ATP5ME, ATP5MG, ATP6V0D1, ATP6V1H, BAIAP2, BDH2, BPNT1, BSCL2, CAMK2A, CAMK2B, CAPS, CBR1, CBR3, CD109, CD9, CDK5, CHL1, CLIC1, CNBP, COTL1, COX4I1, CRYL1, CRYM, CSRP1, CTSB, CTSZ, DDAH1, DNAJC6, DPP10, DPYSL3, EHD3, EPB41L3, EPN1, ERBIN, ESD, EZR, FABP7, FAHD1, FLOT1, GAPDH, GART, GDAP1, GLS, GLTP, GNAZ, GPHN, GPM6A, GSN, GSTP1, HADHA, HAPLN2, HIBCH, HMOX2, HPCAL4, HSD17B8, HSPA12A, HSPA2, IMPA1, INA, ITGAM, ITPA, KIF1A, KIF5C, L1CAM, LAP3, LHPP, MAG, MAPRE3, MAPT, MAT2B, MFGE8, MMAB, MPC2, MT-CO2, MTAP, NAE1, NAPB, NARS1, NAXD, NCEH1, NDUFA11, NDUFB11, NDUFB8, NDUFS3, NDUFS7, NDUFV2, NEFH, NEFL, NEFM, NF1, NNT, NSF, NUTF2, OPA1, OXR1, PACSIN1, PAK1, PDE2A, PFDN5, PFKL, PFN1, PGLS, PGM2L1, PGM3, PIP4K2B, PIP4K2C, PKM, PKN1, PPIF, PRCP, PRDX1, PRDX3, PRDX6, PRKAR2B, PSMB7, PSMB9, PTGR2, RAB3A, RAB6A, RGN, RHOC, RIDA, RMDN1, RO60, RPS27A, RTN4, RUFY3, SAFB, SAMHD1, SCRN1, SEC14L2, SEC16A, SELENBP1, SERPINB1, SERPINB6, SFXN1, SGIP1, SH3GL2, SHTN1, SKIC8, SLC1A2, SLC25A11, SLC25A12, SLC25A13, SLC25A22, SLC25A3, SLC2A3, SNCB, SNCG, SOD1, SORD, SPECC1, SPR, STMN1, STX1A, STX1B, SUB1, SYNGAP1, SYP, SYT1, THY1, TKT, TMPO, TOM1L2, TOMM70, TPPP3, TSNAX, TST, TUBA4A, TXNDC17, VAT1L, VDAC1, VPS18, VSNL1, YWHAH

Column: 13293_2023_487_MOESM6_ESM.xlsx-Annotation_Top20-original_id
Caption: between both sexes across both pathologies (Additional file 5: Table S5 and Additional file **6**)  Additional file 6: Table S6. Functional analysis of OT DEPs in PD using Reactome database through Metascape tool
Genes (271): ACADVL, ACY1, AGRN, AK1, AK5, AKAP12, AKR7A2, ALDH1L1, ALDH9A1, AMPH, ANK1, ANLN, ANXA5, AP2A1, AP2M1, AP3B2, APEX1, APOD, ARL6IP5, ASRGL1, ATL1, ATP1A1, ATP1A3, ATP1B1, ATP1B2, ATP1B3, ATP5ME, ATP5MG, ATP5PO, ATP6V0D1, ATP6V1H, BAIAP2, BANF1, BCAS1, BDH2, BID, BPNT1, BSCL2, C12orf57, CADPS, CALB2, CAMK2A, CAMK2B, CAMK2G, CAPS, CBR1, CBR3, CD109, CD14, CD74, CD9, CDK5, CHL1, CLIC1, CNBP, CNP, COTL1, COX4I1, CRYAB, CRYL1, CRYM, CSRP1, CTBP1, CTSB, CTSZ, DBI, DDAH1, DNAJC6, DPP10, DPYSL3, EHD3, ELMO2, ENPP6, EPB41L3, EPN1, ERBIN, ESD, EZR, FABP7, FAHD1, FIS1, FLOT1, GABARAPL2, GAPDH, GART, GDAP1, GH1, GLS, GLTP, GLUL, GNAZ, GPD1, GPHN, GPM6A, GSN, GSTM3, GSTP1, HADHA, HAPLN2, HIBCH, HMOX2, HPCAL4, HSD17B8, HSPA12A, HSPA2, IMPA1, INA, IQGAP1, ITGAM, ITPA, ITSN1, KIF1A, KIF5C, KPRP, KRT1, KRT10, KRT2, KRT9, L1CAM, LAP3, LHPP, LIPE, MAG, MAPRE3, MAPT, MAT2B, MBP, MFGE8, MMAB, MOG, MPC2, MRI1, MT-CO2, MTAP, MVP, NAE1, NAPB, NARS1, NAXD, NCEH1, NDUFA11, NDUFB11, NDUFB4, NDUFB8, NDUFS3, NDUFS7, NDUFV2, NEFH, NEFL, NEFM, NF1, NNT, NPTXR, NRBP1, NSF, NUTF2, OPA1, OXR1, P4HB, PABPC1, PACSIN1, PACSIN3, PAK1, PALLD, PDE2A, PFDN5, PFKL, PFN1, PGLS, PGM2L1, PGM3, PIP4K2B, PIP4K2C, PKM, PKN1, PLEKHB1, PLIN3, PMP2, PPIF, PPP1R12A, PRCP, PRDX1, PRDX3, PRDX6, PRKAR2B, PSMB7, PSMB9, PTGR2, RAB3A, RAB6A, RAC1, RGN, RHOC, RIDA, RMDN1, RO60, RPL12, RPL22, RPL7, RPS27A, RTN4, RUFY3, S100A16, S100B, SAA1, SAFB, SAMHD1, SCRN1, SEC14L2, SEC16A, SELENBP1, SEPTIN4, SERPINB1, SERPINB6, SFXN1, SGIP1, SH3BGRL2, SH3GL2, SHTN1, SIRT2, SKIC8, SLC1A2, SLC1A3, SLC25A11, SLC25A12, SLC25A13, SLC25A22, SLC25A3, SLC2A3, SNCB, SNCG, SNX4, SNX9, SOD1, SORD, SPECC1, SPR, ST13, STMN1, STON2, STX1A, STX1B, SUB1, SYNGAP1, SYNPO2, SYP, SYT1, TBCE, THY1, TKT, TMPO, TOM1L2, TOMM70, TPPP3, TPT1, TSNAX, TST, TTR, TUBA4A, TUBA8, TUBB6, TXNDC17, UBE2K, UCHL5, VAT1L, VDAC1, VPS18, VSNL1, WASHC4, YARS1, YWHAH
